Gene lists read by software from the paper's tables and supplementary files (Rummagene). Names were converted to human gene symbols, whatever the organism studied; row order is not kept.

Genes (7): CD276, GAPDH, MYC, NCR3LG1, PROM1, SOX2, VTCN1
Column: JIR2020-2328675.nxml--Gene
Caption: the housekeeping gene GAPDH. The PCR primers used in this study are listed in **Table 1**  Primer sequence for real-time PCRGAPDHSOX2CD133NestinB7-H1B7-H3B7-H4B7-H6c-Myc

Paper: PMC7165331
